Paper: PMC11236560
Source: Rummagene, which extracts columns of genes from supplementary tables. Genes are given as human symbols even where the study used another organism, and not in the table's order.

Column: ebm-249-10129.nxml-TABLE_2-Common_differentially_expressed_genes
Genes (17): CXCL14, ARG1, EDNRB, CAPG, EPO, CYP1B1, ASAH1, CSRP3, CD63, AP1S1, LMTK1, UPP1, C3AR1, ABCC2, CEBPA, BMP2, ANXA4

Column: ebm-249-10129.nxml-TABLE_2-Unnamed_1
Genes (16): GRB10, GAS7, INHBA, INSR, OLAH, GADD45A, IL1R2, MAOA, MMP9, GRIA1, FGD4, OLR1, HGF, NFIA, IL1R1, HSD3B7

Column: ebm-249-10129.nxml-TABLE_2-Unnamed_2
Genes (16): PLAU, POU1F1, TNFSF13, SMAD1, P4HB, RNASE4, SIRPA, RHD, RAB13, PLPP3, SERPING1, TIMP2, POU3F3, VCAN, PROS1, SERPINB2

Column: ebm-249-10129.nxml-TABLE_2-Unnamed_3
Genes (15): ANAPC5, AIFM1, DAO, CHST10, TLE5, AMIGO1, HADH, EHF, AP4S1, ANGPT2, AKAP1, AKAP11, CAMK4, EVL, DUSP5

Column: ebm-249-10129.nxml-TABLE_2-Unnamed_4
Genes (15): MYO5B, PIK3IP1, NELL2, OXNAD1, NUP210, NDUFB2, MTRF1L, NRCAM, HPCAL4, HINT1, PMPCB, HSPE1, MYCBP2, MCF2L, HSPH1

Column: ebm-249-10129.nxml-TABLE_2-Unnamed_5
Genes (15): SKIC8, TBCE, SETD6, UNC13C, RPL30, PPOX, SKIC3, RTN4IP1, RBL2, SEPTIN1, PTGR3, SCFD1, ZNF260, PTPMT1, S100B
